Paper: PMC12463086
Gene lists read by software from the paper's tables and supplementary files (Rummagene). Names were converted to human gene symbols, whatever the organism studied; row order is not kept.

Column: ADVS-12-e17843-s001.xlsx-Figure_3I-Betweenness
Genes (20): PUF60, LDHA, RPS3A, MYC, RPL4, ATP5PD, CD8A, PHB2, SOD1, ANXA5, HSPA5, IRF1, HLA-DRB1, UQCRC1, ISG15, PABPC1, LCK, STAT1, PKM, NFKBIA

Column: ADVS-12-e17843-s001.xlsx-Figure_3I-Stress
Genes (20): LDHA, UQCRC1, LCK, HSPA5, SOD1, MDH2, PKM, ATP5PD, RPS3A, ANXA5, ISG15, HLA-DRB1, SLC25A6, RPL4, PHB2, CD8A, IRF1, NFKBIA, STAT1, MYC

Column: ADVS-12-e17843-s001.xlsx-Figure_3I-Radiality
Genes (20): PABPC1, CD69, LCK, PKM, NFKBIA, NME2, ISG15, CD8A, CXCR4, SELL, RPS3A, STAT1, LDHA, CD5, HSPA5, BST2, MYC, IRF1, RPL4, ANXA5

Column: ADVS-12-e17843-s001.xlsx-Figure_3I-MNC
Genes (20): STAT1, CXCR4, CD5, PSMB8, CD8A, NFKBIA, ANXA5, RPL4, PKM, BST2, LCK, ISG15, IRF1, CD69, MYC, CD3E, CD3D, IRF9, CD27, RPS3A

Column: ADVS-12-e17843-s001.xlsx-Figure_3I-MCC
Genes (20): STAT1, MYC, CD69, ISG15, ISG20, CD8A, IRF1, CD5, LCK, SELL, CXCR4, BST2, CD27, PSMB8, IRF9, XAF1, ANXA5, CD3E, UBE2L6, IFI6

Column: ADVS-12-e17843-s001.xlsx-Figure_3I-EPC
Genes (20): MYC, SELL, CD74, ISG15, NFKBIA, CD8A, CD3D, PSMB10, CXCR4, BST2, CD27, LCK, IRF9, PSMB8, CD5, IRF1, CD3E, ANXA5, CD69, STAT1

Column: ADVS-12-e17843-s001.xlsx-Figure_3I-EcCentricity
Genes (20): IER2, TAP2, STAT1, ZFP36, CD5, PKM, CASP4, PHB2, FLT3LG, LDHA, HNRNPDL, CD3E, CCT3, CXCR4, HSPA5, PUF60, TAPBP, ANXA5, LCK, MYC

Column: ADVS-12-e17843-s001.xlsx-Figure_3I-Degree
Genes (20): CD8A, RPS3A, HLA-DRB1, STAT1, ISG15, PSMB8, ANXA5, CD69, IRF1, CXCR4, CD27, CD3E, RPL4, LCK, CD5, PKM, MYC, NFKBIA, ATP5PD, HSPA5

Column: ADVS-12-e17843-s001.xlsx-Figure_3I-Closeness
Genes (20): PABPC1, IRF1, NFKBIA, LCK, RPS3A, LDHA, ANXA5, PSMB8, STAT1, CD69, HSPA5, SELL, CD5, PKM, RPL4, CD8A, BST2, ISG15, MYC, CXCR4

Column: ADVS-12-e17843-s001.xlsx-Figure_3I-BottleNeck
Genes (20): PUF60, HSPA5, CXCR4, TAPBP, EIF3F, RPS3A, TNFAIP3, MYC, ATP5PD, PHB2, LCK, PKM, NFKBIA, HNRNPDL, UQCRC1, CD8A, BIN1, IDH2, STAT1, ISG15
